Paper: PMC11585558 (part 2 of 7)
Gene lists read by software from the paper's tables and supplementary files (Rummagene). Names were converted to human gene symbols, whatever the organism studied; row order is not kept.

Column: 41467_2024_54547_MOESM10_ESM.xlsx-MB243-Nuclei-Merged-Clone2_n
Genes (1508): AAMP, AARS2, AATF, ABCC2, ABTB2, ACAP3, ACD, ACHE, ACKR3, ACOT12, ACOXL, ACP2, ACR, ACSM1, ACSM2A, ACTB, ACTG1, ACTL6B, ACTN2, ACTR5, ACTRT3, ACVR2B, ADAM11, ADAM15, ADAMTS2, ADAMTS20, ADAT2, ADCY1, ADCY9, ADGRB1, ADGRL1, ADGRV1, ADORA1, ADRA1A, ADRM1, AGAP4, AGER, AGFG2, AHDC1, AJAP1, AJM1, AK7, AKAIN1, AKAP1, AKAP6, AKR1C2, AKR7A2, ALDH1B1, ALPL, AMBRA1, AMER2, AMH, AMIGO2, AMN, AMZ1, ANGPTL2, ANK1, ANKRD24, ANKRD37, ANKRD55, ANKRD6, ANKRD65, ANKS3, ANKS4B, ANKS6, ANO4, AOPEP, AP1G2, AP2S1, AP5Z1, APBA2, APBA3, APEX2, APH1A, APLP1, APOL3, APOO, APP, AQP6, AQP7, ARC, ARHGEF19, ARHGEF38, ARIH1, ARL4D, ARMC12, ARPC1A, ARVCF, ASB14, ASB6, ASPHD1, ASPNAT, ATG9B, ATP10B, ATP13A5, ATP1A3, ATP2A3, ATP5IF1, ATP5MC2, ATP5MC3, ATRAID, ATRIP, ATXN7L3, ATXN7L3B, AVIL, AZU1, B3GALT6, B3GAT1, B4GALNT3, B9D2, BACH1, BAIAP2, BAIAP2L1, BAIAP3, BAZ1A, BCAS3, BCL2L14, BCL7A, BCL9L, BEX1, BEX2, BEX4, BICDL1, BIN1, BIVM-ERCC5, BLTP2, BMF, BMP5, BMP7, BMP8A, BOC, BOP1, BORCS6, BPTF, BRCA1, BRINP2, BRPF1, BRSK1, BRSK2, BTBD6, BTF3, C10orf67, C11orf68, C12orf56, C12orf57, C14orf39, C15orf61, C17orf100, C1QBP, C1QL1, C1S, C2, C3orf22, C5orf24, CABP1, CACFD1, CACNA1A, CACNA1B, CACNA1H, CACNG2, CACNG4, CACNG8, CADPS, CALM1, CALM3, CALY, CAMK2B, CAMKK1, CAMTA1, CARM1, CARMIL1, CASKIN1, CASR, CASZ1, CATSPERD, CBFA2T2, CBFA2T3, CBLN1, CBX5, CCDC124, CCDC127, CCDC160, CCDC175, CCDC184, CCDC28B, CCDC62, CCDC73, CCDC97, CCER2, CCND1, CCND2, CCNO, CD163L1, CD207, CD55, CD81, CD9, CDC23, CDC34, CDH1, CDH15, CDH22, CDH3, CDK2AP1, CDK6, CDK7, CDKN2A, CEACAM19, CEL, CELF4, CELF6, CELSR1, CELSR2, CETN2, CFAP221, CFAP251, CFAP263, CFAP46, CFAP47, CFAP61, CGREF1, CHAC1, CHAF1B, CHCHD2, CHCHD4, CHD7, CHGA, CHLSN, CHMP4A, CHODL, CHRNA3, CHRNB4, CHRND, CHST13, CHST8, CIART, CIB2, CKB, CKMT1B, CLASP1, CLCN1, CLDN14, CLDN3, CLEC2L, CLIP2, CLIP3, CLMB, CLSTN3, CMIP, CMTM2, CMYA5, CNGA3, CNNM1, CNR1, CNR2, CNTFR, CNTN3, CNTNAP4, CNTNAP5, COA6, COASY, COBL, COG8, COL20A1, COL23A1, COLEC11, COMMD5, COMMD9, COMTD1, COPS9, COQ10A, CORIN, CORO2B, CORO7, COX4I1, COX6B1, COX7B, COX7C, CPA2, CPEB1, CPLX1, CPLX2, CPSF1, CPSF4, CPT1A, CPT1C, CPXM1, CRCP, CRHR1, CRIP2, CRLF1, CRTAC1, CRTC1, CRTC2, CRYBG2, CSDE1, CSMD1, CTBP1, CTIF, CTSD, CTXN1, CUTA, CUX2, CXCL17, CXXC1, CXXC5, CYB561, CYCS, DACT1, DBN1, DBP, DCAF15, DCAF7, DCAKD, DCC, DCTN6, DDX25, DDX51, DDX55, DDX56, DEDD2, DEPP1, DET1, DGAT1, DGAT2, DGCR6, DGKI, DHDH, DHPS, DHRS11, DHRS13, DHX29, DIP2C, DLD, DLGAP1, DLGAP2, DMRTA2, DNAAF5, DNAH11, DNAJA1, DNAJB1, DNAJC6, DNASE1L2, DNTTIP2, DOC2A, DOCK3, DOK4, DPCD, DPF3, DPH3, DPYSL2, DPYSL4, DRGX, DSCAM, DSEL, DUOX2, DUOXA1, DUSP23, DUSP26, DUXA, DVL1, DYNLL1, DYNLL2, DYNLT2, DYRK2, DYSF, E2F1, EBF4, ECE1, ECHS1, EDARADD, EDF1, EEF1A1, EEF2, EFCAB10, EFCAB3, EFCAB8, EFNA5, EFNB3, EFTUD2, EGFR, EHMT1, EID1, EIF1, EIF2B5, EIF3B, EIF3C, EIF3I, EIF4A3, EIF4E2, EIF5A, ELAVL3, ELFN1, ELN, ELOB, ELOF1, EMC6, EMID1, ENO1, ENO4, ENTPD2, ENTPD7, EPB41, EPB41L4B, EPHA10, EPHA8, EPHX3, EPOP, EPRS1, EPS8L2, ERC1, ERCC1, ERICH6B, EXOSC5, F10, F12, FAAP20, FADS3, FAM163B, FAM177A1, FAM184B, FAM20C, FAM217B, FAM222B, FAM229A, FAM32A, FAM50A, FAM89A, FASTKD3, FAU, FBL, FBN3, FBP2, FBRSL1, FBXL16, FBXO31, FCRLB, FDXR, FGF12, FGF14, FGF17, FHDC1, FICD, FITM1, FNBP1L, FNDC10, FNDC7, FOXD1, FOXE1, FOXJ1, FOXO6, FOXS1, FRMPD2, FRMPD3, FTCD, FTH1, FTSJ3, FUT3, FUZ, FXYD6-FXYD2, FZD2, GABARAPL2, GABPA, GABRB3, GAD2, GADD45GIP1, GALNT9, GAPDH, GARIN1A, GARIN1B, GATA2, GCC1, GCM1, GDAP1, GDF5, GDPD3, GGACT, GINS3, GJC2, GLB1L3, GLCE, GLI2, GLIS1, GLIS2, GMEB2, GNB3, GNG3, GNGT1, GNMT, GOLGA3, GOLGA8M, GP6, GPC2, GPN3, GPR27, GPRASP2, GPRIN1, GPSM1, GPT, GPX4, GREB1, GRIA2, GRIK3, GRIK5, GRIN2C, GRM4, GRPEL2, GSE1, GSPT2, GTF2H3, GTF2I, GTF3C1, GUCA1B, GUCA2A, GUK1, GZF1, H1-0, H1-3, H2AC4, H2AC8, H2AJ, H2BC18, H2BC5, H3-3B, HACD4, HAL, HARBI1, HAS3, HAUS2, HAUS5, HCAR1, HCCS, HCFC1, HDAC2, HDAC5, HEXIM2, HFM1, HGS, HHIPL2, HHLA2, HID1, HIF3A, HILPDA, HIP1R, HMGA1, HNRNPA2B1, HNRNPH2, HNRNPL, HNRNPR, HOMER1, HOMER2, HORMAD2, HOXD3, HRAS, HRH3, HS3ST4, HS3ST5, HS6ST1, HSD17B1, HSH2D, HSP90AA1, HSP90AB1, HSPBP1, HTR1A, HTR5A, HUWE1, IDH3A, IER5L, IFT140, IGDCC3, IGF2BP1, IGF2BP2, IGFBP6, IGSF5, IGSF9, IKBKG, IL11RA, IL19, IMPDH2, INA, INAFM2, INHBB, INMT, INSM2, INSRR, INSYN1, INSYN2B, IP6K3, IRF2BP1, IRGQ, IRX2, IRX3, ISG20L2, ISL1, ISOC1, ITGA6, ITPRID1, JAKMIP1, JPH4, JSRP1, KANSL1, KARS1, KATNB1, KCNB1, KCNC1, KCNE1, KCNG3, KCNH1, KCNH2, KCNH5, KCNIP1, KCNJ12, KCNJ6, KCNK3, KCNQ2, KCTD2, KDM1A, KHDRBS1, KHDRBS2, KHSRP, KIF19, KIF1B, KIF26A, KIF5A, KIRREL2, KIRREL3, KISS1, KITLG, KLC3, KLF10, KLF13, KLHDC3, KLHDC8B, KLKB1, KMT2B, KMT2C, KRT10, KRT222, KSR2, KY, LAMB4, LARS1, LCNL1, LHX1, LIAT1, LIG3, LIMD2, LIN28B, LINGO2, LIPE, LLPH, LMAN1L, LMNTD1, LMTK1, LMTK3, LOXL4, LPAR2, LPCAT1, LPO, LRGUK, LRP8, LRRC43, LRRC4B, LRRC59, LRRD1, LRRTM2, LRWD1, LUC7L3, LY6G6C, LYPD5, LYSMD4, MACROD1, MACROD2, MAD1L1, MAFA, MAGEH1, MAGEL2, MAL2, MAML1, MAN2A2, MANEAL, MAP1B, MAP3K11, MAP6, MAPK15, MAPK8IP2, MAPKBP1, MAPT, MARCKSL1, MASP2, MAST1, MATCAP2, MATN4, MATR3, MAZ, MBD3, MC1R, MCAT, MCF2L, MCM5, MDGA1, MDK, MEGF6, MEIS3, MEPCE, METRN, MFAP2, MGAM, MGARP, MGAT2, MGLL, MIEF1, MIS12, MKRN3, MLLT1, MLLT11, MLLT6, MMEL1, MMP24, MNT, MOAP1, MPO, MPP3, MPP4, MRM2, MRNIP, MRPL11, MRPL2, MRPL20, MRPL28, MRPL35, MRPL52, MRPS10, MRPS12, MRPS17, MRPS2, MRPS21, MRPS23, MSI2, MST1R, MT-ATP6, MT-ATP8, MT-CO1, MT-CO2, MT-CO3, MT-CYB, MT-ND1, MT-ND2, MT-ND3, MT-ND4, MT-ND4L, MT-ND6, MTCL2, MTCL3, MTRFR, MUC12, MUC20, MYCBP, MYCBPAP, MYCN, MYL11, MYO15A, MYO16, MYO19, MYO7B, MYO9A, MYT1, MYT1L, NABP2, NACA, NACA2, NACC1, NALF1, NANOS1, NAP1L3, NASP, NAT14, NAT16, NAV2, NBEAL1, NBPF1, NCAN, NCOR2, NCS1, NDN, NDRG3, NDUFA1, NDUFA10, NDUFA3, NDUFAB1, NDUFB10, NDUFB11, NDUFB9, NDUFS7, NEK10, NEK5, NETO2, NEURL1, NEUROD2, NEXMIF, NF1, NFATC1, NFIB, NFIX, NFKBIB, NGF, NGFR, NHERF1, NHP2, NIBAN3, NICOL1, NIFK, NIM1K, NIPA1, NKAIN1, NME7, NME9, NOA1, NOB1, NOC2L, NOC4L, NOL6, NOP16, NOP56, NOVA2, NPC1L1, NPHS1, NPIPA5, NPPA, NPR3, NPTXR, NR2F6, NR5A1, NRAS, NRCAM, NRG1, NRG2, NRG3, NRIP2, NRXN1, NRXN2, NT5M, NTMT1, NTN1, NTNG2, NTRK1, NUDT16L1, NUP210L, NXPH4, OAS3, ODAD3, OLFM1, OLIG2, ONECUT1, ONECUT2, OOEP, OPCML, OPRD1, OPRL1, OR2AG2, OR2L13, OR8S1, ORAI2, PABPN1L, PAGR1, PAIP2B, PAK1IP1, PALB2, PALM, PAN2, PAQR9, PARK7, PBDC1, PC, PCBP2, PCDH15, PCDH20, PCDHB10, PCDHB6, PCK2, PCSK1N, PCYT2, PDCD7, PDE1C, PDE4C, PDE4D, PDE6G, PDE9A, PDGFA, PDGFRB, PDK2, PDP1, PDRG1, PEBP1, PERM1, PFKP, PFN1, PGAM1, PGAM2, PGAM4, PGBD5, PGGT1B, PHACTR1, PHAF1, PHC1, PHETA1, PHF14, PHF21B, PHYHIP, PHYHIPL, PIANP, PIGO, PIH1D2, PIM1, PIP4P1, PIP5KL1, PITHD1, PITPNM2, PIWIL2, PLAC8L1, PLCXD3, PLD2, PLEKHA5, PLEKHA6, PLEKHA7, PLEKHG4B, PLIN4, PLPPR3, PLPPR4, PLPPR5, PLXDC2, PLXNA1, PM20D2, PMAIP1, PNLDC1, PNMA2, PNMA3, PNPLA1, PNPLA2, PNPLA7, PNPO, PODNL1, POLR1D, POLR1E, POLR1G, POLR2I, POLR2J, POLR3E, POLR3H, POM121C, POP7, POU2F2, PPARGC1B, PPCDC, PPFIA2, PPFIA4, PPIA, PPIF, PPIL6, PPL, PPM1D, PPM1H, PPP1R14B, PPP1R16A, PPP1R26, PPP1R3A, PPP1R42, PPP2R1A, PPP2R2C, PRAME, PRDM13, PRDM16, PRDX1, PRDX5, PRELID1, PRKAG2, PRKAR1B, PRKCB, PRKCSH, PRKCZ, PRMT1, PRMT8, PRPF18, PRPF3, PRPF31, PRR19, PRR7, PRRC2B, PRRT2, PRRT4, PRSS36, PRUNE1, PSMB4, PSMC3, PSME3, PSMG1, PSMG4, PTMA, PTP4A1, PTPRD, PTPRK, PTPRN, PTPRN2, PTPRS, PTRH2, PUM1, PUS7, PUSL1, PWWP2B, PYCR3, QTRT1, RAB11FIP4, RAB3D, RAB40A, RAB40C, RACK1, RAD1, RAD50, RALB, RAMP3, RAN, RARA, RASGEF1C, RASL10B, RASSF5, RAVER1, RBBP4, RBFOX1, RBFOX3, RBM15B, RCN2, RCOR2, RDH13, REC8, RGS20, RHBDL3, RHOBTB2, RHOT2, RIMS2, RIMS4, RINL, RIPPLY2, RNF112, RNF126, RNF130, RNF157, ROM1, ROR1, RPH3A, RPL10, RPL10A, RPL11, RPL13, RPL13A, RPL15, RPL17, RPL18, RPL18A, RPL19, RPL23A, RPL24, RPL27A, RPL28, RPL29, RPL3, RPL30, RPL31, RPL32, RPL34, RPL35A, RPL36, RPL36AL, RPL38, RPL4, RPL41, RPL5, RPL6, RPL7, RPL7A, RPL9, RPLP0, RPLP1, RPLP2, RPP38, RPRD2, RPS11, RPS12, RPS13, RPS14, RPS15, RPS15A, RPS16, RPS18, RPS19, RPS19BP1, RPS2, RPS21, RPS23, RPS24, RPS25, RPS26, RPS27, RPS3A, RPS4X, RPS5, RPS6, RPS6KL1, RPS7, RPS8, RPS9, RPSA2, RRAGA, RRP1, RRS1, RSAD1, RSPH10B, RTEL1, RTL5, RTL6, RTN4R, RTP1, RUNDC3A, RUNDC3B, RWDD2B, S100A11, S100A16, S100A6, SAMD11, SAMD4A, SAP18, SARM1, SARNP, SBDS, SBNO2, SCEL, SCG2, SCG3, SCG5, SCN5A, SCRIB, SCRT1, SCUBE1, SCX, SDCBP2, SDF4, SDK1, SDK2, SEC16A, SEC31B, SEC61G, SEMA4F, SEMA6A, SEMA6C, SEPTIN3, SEPTIN4, SERTAD4, SET, SEZ6L, SEZ6L2, SF3A1, SF3B5, SFT2D3, SFXN1, SGCG, SGF29, SH2B2, SH3GL3, SHANK1, SHCBP1L, SHISA7, SHKBP1, SIMC1, SIN3B, SIPA1L3, SIRT6, SIX3, SLC10A4, SLC12A5, SLC13A3, SLC14A1, SLC1A5, SLC22A16, SLC22A17, SLC25A11, SLC25A22, SLC25A42, SLC25A48, SLC25A5, SLC26A1, SLC26A8, SLC27A2, SLC29A4, SLC2A1, SLC2A14, SLC30A4-AS1, SLC35A4, SLC35E4, SLC35F1, SLC39A14, SLC45A2, SLC4A11, SLC4A4, SLC52A2, SLC5A1, SLC5A11, SLC60A1, SLC6A11, SLC6A15, SLC6A6, SLC6A7, SLC75A1, SLC7A9, SLC8A2, SLC8A3, SLITRK1, SMC1B, SMG9, SMIM12, SMIM26, SMOC1, SMPD3, SMYD5, SNAI1, SNF8, SNRNP70, SNRPA, SNRPD3, SNRPN, SOBP, SOCS1, SOD1, SON, SORD, SOX11, SOX13, SOX4, SOX6, SPACA9, SPAG9, SPATA32, SPECC1, SPEF2, SPMAP1, SPON2, SPRYD3, SPTBN4, SPX, SQSTM1, SRA1, SRCIN1, SRP68, SRRD, SS18L1, SSBP2, SSBP4, SSR4, SSTR1, SSTR2, STAP2, STEAP1B, STK31, STK32A, STMN1, STMN2, STMN3, STRC, STRIP1, STUB1, STX10, STX6, STXBP1, STXBP4, SULT4A1, SUMO3, SUOX, SUPT4H1, SURF1, SURF6, SUSD2, SUSD4, SVOP, SYCE1L, SYT2, SYT7, SYT8, TAF15, TAFA2, TAFA5, TAL2, TALDO1, TBC1D24, TBCD, TBP, TBX1, TCAF1, TCAP, TCEAL3, TCEAL4, TCEAL5, TCEAL7, TCF20, TEKT2, TENM3, TERF2IP, TEX101, TEX15, TFAP4, TFR2, TGFB2, TGS1, THAP1, THAP3, THEM6, THG1L, THSD7B, THUMPD1, TIGD6, TIMM10, TIMM13, TIMM22, TINCR, TLE3, TMC7, TMEM108, TMEM145, TMEM160, TMEM184B, TMEM185B, TMEM186, TMEM216, TMEM218, TMEM250, TMEM266, TMEM59L, TMEM81, TMEM9B, TMSB10, TNFRSF13C, TNFRSF25, TNNI2, TNR, TNXB, TOMM22, TOMM40, TOMM70, TOR1B, TP53RK, TP73, TPPP3, TPRG1L, TPT1, TRAF4, TRAF7, TRAPPC1, TRIM28, TRIM67, TRMT1, TRPM8, TSKU, TSLIG2, TSN, TSNARE1, TSPAN18, TSPAN3, TSPAN4, TSPO, TSPYL1, TSPYL2, TTC3, TTC6, TTC9B, TTLL11, TTLL9, TTN, TUBA1A, TUBA8, TUBB, TUBGCP4, TUNAR, TXN2, TXNRD1, UBA2, UBA52, UBASH3B, UBFD1, UBQLN2, UBQLN4, UCP1, UNC13A, UNC5A, UNC79, UNCX, UNG, UPB1, UQCC4, UQCRB, UQCRFS1, UQCRH, URI1, UROC1, USB1, USP48, UTP18, UTP23, UTP4, VAMP1, VAT1, VAT1L, VDAC2, VGF, VMA21, VTCN1, VWA7, WDCP, WDR18, WDR24, WDR4, WDR46, WDR74, WDR88, WDR89, WEE2, WFDC1, WHRN, WNK3, WNK4, WNT9A, WRAP53, XAB2, XKR7, YAE1, YBEY, YBX1, YKT6, YOD1, YPEL4, YRDC, YTHDF2, ZBED8L, ZBTB35, ZBTB45, ZBTB6, ZBTB8A, ZC3H12A, ZCCHC3, ZCCHC7, ZDHHC11, ZFAND2A, ZFP14, ZIK1, ZMAT2, ZMYND19, ZNF101, ZNF12, ZNF14, ZNF146, ZNF184, ZNF195, ZNF200, ZNF207, ZNF227, ZNF253, ZNF3, ZNF324, ZNF34, ZNF345, ZNF382, ZNF397, ZNF420, ZNF423, ZNF428, ZNF439, ZNF444, ZNF454, ZNF474, ZNF514, ZNF518B, ZNF534, ZNF536, ZNF540, ZNF549, ZNF550, ZNF555, ZNF566, ZNF574, ZNF584, ZNF585B, ZNF586, ZNF613, ZNF618, ZNF649, ZNF674, ZNF677, ZNF696, ZNF729, ZNF773, ZNF778, ZNF780A, ZNF785, ZNF816, ZNF829, ZNF830, ZNF845, ZNF865, ZNF91, ZP3, ZSCAN1, ZSCAN29

Column: 41467_2024_54547_MOESM10_ESM.xlsx-MB243-Nuclei-Merged-Clone4_n
Genes (1768): AAK1, AAMDC, ABCA5, ABCB4, ABCB5, ABCC5, ABCC8, ABHD18, ABI2, ABL2, ABTB3, ACAD9, ACADM, ACAP2, ACAP3, ACSL4, ACTL6B, ACTN4, ACTR3, ACTR3B, ACVR2A, ACVR2B, ACYP2, ADAM22, ADAMTS6, ADARB1, ADARB2, ADCY8, ADCYAP1, ADD2, ADGRB3, ADGRF3, ADGRG1, ADGRL2, ADGRL3, ADH5, AFAP1, AFDN, AFF2, AFG2A, AFMID, AGBL1, AGBL3, AGK, AGO1, AGPAT4, AGPS, AGTPBP1, AHCYL1, AHRR, AIG1, AK3, AK5, AKAP6, AKAP9, AKNA, AKT3, ALDH1A3, ALG14, ALPK1, ANAPC10, ANAPC4, ANK2, ANK3, ANKAR, ANKIB1, ANKRD12, ANKRD13C, ANKRD17, ANKRD26, ANKRD27, ANKRD28, ANKRD30BL, ANKRD36, ANKRD36C, ANKRD44, ANKRD50, ANKS1B, ANKS6, ANKUB1, ANO10, ANTXR1, ANTXR2, ANXA4, AP1AR, AP2A2, AP3B2, APBA1, APC2, APEX1, APOL4, APPL2, APTX, ARFGEF1, ARFGEF3, ARFIP1, ARHGAP12, ARHGAP21, ARHGAP31, ARHGEF10L, ARHGEF11, ARHGEF2, ARHGEF26, ARHGEF3, ARHGEF9, ARID1B, ARID4B, ARK2C, ARL13B, ARL15, ARL16, ARL6IP6, ARL8B, ARMC8, ARMC9, ARMCX3, ARMCX4, ARMH1, ARMH4, ARNT2, ARVCF, ASAP2, ASCC3, ASIC1, ASTN2, ASXL3, ATAD2B, ATCAY, ATF2, ATF4, ATG7, ATL1, ATP11B, ATP11C, ATP13A3, ATP1B3, ATP2B2, ATP2B4, ATP2C1, ATP6V0E2, ATP8A1, ATP8A2, ATP9A, ATR, ATRNL1, ATRX, ATXN7, AUH, AUTS2, AVL9, AXIN2, AZI2, B3GALT1, BABAM2, BACH1, BACH2, BARHL1, BASP1, BAZ1B, BAZ2B, BBS9, BBX, BCHE, BCL11A, BCL2, BCL2L1, BCL2L13, BCL7A, BCL9, BCR, BEND7, BICD1, BLTP1, BMERB1, BMPR2, BNIP3L, BOC, BRAF, BRI3, BRINP1, BRINP3, BSDC1, BSN, BTBD3, BTBD8, BTBD9, BTRC, BZW1, C15orf40, C19orf12, C19orf25, C1orf21, C2CD5, C2orf15, CABP7, CACHD1, CACNA1A, CACNA1B, CACNA1C, CACNA1D, CACNA1E, CACNA2D1, CACNB4, CADM1, CADM2, CADPS, CADPS2, CALCOCO1, CALCRL, CALD1, CALM1, CAMK2D, CAMK4, CAMSAP1, CAMSAP2, CAPN7, CAPRIN1, CAPS2, CAPZA2, CARHSP1, CARMIL1, CASD1, CASK, CASP2, CASP6, CATSPERE, CATSPERG, CBLB, CBR4, CBX3, CCDC112, CCDC12, CCDC136, CCDC14, CCDC146, CCDC150, CCDC158, CCDC171, CCDC191, CCDC33, CCDC50, CCDC57, CCDC6, CCDC7, CCDC88C, CCDC91, CCDC92, CCDC93, CCM2, CCNB1IP1, CCNG2, CCNI, CCNT2, CCNY, CCSER1, CCSER2, CD276, CD46, CD47, CD99L2, CDC27, CDC42BPA, CDC73, CDH12, CDH18, CDH2, CDH22, CDH7, CDIN1, CDK13, CDK14, CDK17, CDK19, CDK5RAP3, CDK8, CDKAL1, CDYL, CEBPZOS, CECR2, CELF2, CELF3, CENPC, CEP104, CEP128, CEP15, CEP162, CEP170, CEP192, CEP41, CEP57L1, CEP63, CEP70, CEP78, CEP85L, CEP89, CEP97, CERK, CERKL, CERS6, CFAP20DC, CFLAR, CGGBP1, CHD6, CHD7, CHM, CHN1, CHRNA7, CHSY1, CLASP2, CLCN3, CLEC16A, CLHC1, CLIC4, CLIP1, CLK1, CLOCK, CLSTN1, CLSTN2, CLVS1, CLVS2, CMPK1, CMSS1, CNIH3, CNKSR2, CNOT10, CNOT6L, CNOT9, CNPY1, CNTLN, CNTN1, CNTN4, CNTNAP2, CNTNAP3B, CNTNAP5, COA1, COG5, COL11A1, COL25A1, COL6A6, COLQ, COMMD1, COMMD2, COMT, COP1, COPA, COPB2, COPS4, COQ8A, CORO1C, CORO2B, COX19, CPE, CRACD, CRB1, CRBN, CREB1, CREBBP, CREM, CRIM1, CRMP1, CROCC, CRPPA, CRTC3, CRYBG3, CSMD3, CSNK1E, CSRNP3, CSTF3, CTDSPL, CTNNA2, CTNNA3, CTNNB1, CTNNBIP1, CTNND2, CTTNBP2, CUEDC1, CUX1, CXCL13, CYTH1, CYYR1, DACH1, DACH2, DAPL1, DCAF1, DCBLD2, DCDC1, DCLK1, DCLK2, DCP1A, DCT, DCTN1, DCTN2, DCUN1D4, DCX, DDAH2, DDX50, DENND1A, DENND2A, DENND4C, DENND5A, DENND5B, DENND6A, DENND6B, DEPDC5, DERA, DGKI, DHRSX, DHX36, DHX57, DIP2A, DIP2C, DIPK1A, DIPK2A, DISP3, DLG1, DLG3, DLGAP1, DLGAP3, DLGAP4, DMD, DMTF1, DNAH7, DNAJB14, DNAJC13, DNASE1, DNMT3A, DOCK11, DOCK4, DOCK7, DOK6, DOP1A, DOP1B, DOT1L, DPH6, DPP10, DPP6, DPY19L1, DPYD, DPYSL2, DPYSL5, DRAXIN, DRC8, DRD2, DSCAML1, DST, DTD1, DTNA, DTNB, DTWD1, DTX1, DUSP26, DYNC1H1, DYNC1I1, DYNC1I2, DYNC1LI1, DYNC1LI2, DYNC2I1, DYNLT1, DZIP3, E2F5, EBF3, EBPL, ECHDC2, EDA, EDAR, EDEM1, EDIL3, EEFSEC, EFCAB7, EFNA5, EHBP1, ELAPOR2, ELAVL2, ELAVL4, ELF2, ELMO1, ELMOD2, ELN, ELOVL6, ELP3, ELP4, EMC4, EMID1, ENAH, ENDOV, ENOX1, ENSA, EP400, EPB41L2, EPB41L4A, EPB41L5, EPB42, EPC1, EPC2, EPHA3, EPHA7, EPHB2, EPM2AIP1, ERBB4, ERC1, ERC2, ERCC3, ERICH1, ESCO1, ESR2, ESRRG, ESYT2, ETFDH, EVL, EXD3, EXOC1, EXOC2, EXOC3L1, EXOC4, EXOC6, EXOC6B, EXT1, EYA1, EYA2, EZH2, FAF1, FAHD2A, FAM107B, FAM117B, FAM13A, FAM13C, FAM149A, FAM161A, FAM171A1, FAM185A, FAM219A, FAM222B, FAM227B, FAM228B, FANCC, FANCL, FARP1, FARS2, FARSB, FAT4, FAXC, FBLN1, FBXL2, FBXL4, FBXL7, FBXO11, FBXO17, FBXO21, FBXW7, FDFT1, FDPS, FERMT2, FEZ2, FGF13, FGF9, FGGY, FHOD3, FIP1L1, FKBP7, FLNA, FLOT2, FMN2, FMNL2, FMR1, FNBP1L, FNDC5, FNIP2, FOXN2, FOXN3, FOXO3, FOXP1, FOXP2, FRMD4A, FRMD5, FRMPD3, FRYL, FSD1L, FSTL4, FUT8, FUT9, FXR1, FYN, FYTTD1, G3BP2, GAA, GAB1, GABRB1, GABRB3, GABRG3, GALK2, GALNT11, GALNT13, GALNT17, GALNT7, GALNTL6, GAP43, GAS2, GATAD2B, GBE1, GCNT2, GDAP1, GET1, GFOD2, GFPT1, GIGYF2, GLB1, GLI3, GLO1, GLRB, GLS, GLT1D1, GMDS, GNAI1, GNAI2, GNAS, GNG2, GNG4, GNPAT, GNPDA2, GOLGA4, GOLGB1, GOLIM4, GOLM2, GPATCH2, GPC2, GPC6, GPD2, GPHN, GPM6A, GPR137C, GPR161, GPR173, GRB10, GREB1L, GRIA2, GRIA4, GRID1, GRID2, GRIK1, GRIK2, GRIN2A, GRIN2B, GRINA, GRIP1, GRK3, GRM8, GSE1, GSK3B, GTF2I, GTF2IRD1, GULP1, HACD3, HACE1, HACL1, HADH, HDAC4, HDAC8, HDAC9, HDLBP, HDX, HECTD4, HECW1, HECW2, HERC3, HERPUD2, HES6, HEXA, HEXD, HGSNAT, HHAT, HHIP, HIBCH, HILPDA, HIP1, HIPK2, HIVEP1, HLCS, HLTF, HMGCLL1, HMGN1, HNRNPD, HNRNPDL, HNRNPH3, HNRNPLL, HOOK3, HOXA3, HPF1, HS6ST1, HSD11B2, HSD17B11, HSPD1, HUNK, ICA1L, IFI44, IFT25, IFT88, IGF1R, IGFBPL1, IGSF11, IKZF2, IL17RD, IMMP2L, IMMT, ING4, INKA2, INO80D, INPP4A, INPP4B, INSIG2, INSR, INTS9, INTU, INVS, IP6K1, IP6K2, IPO9, IQCB1, IQCN, IQSEC2, IRAK1BP1, ITFG2, ITGB8, ITGBL1, ITPR2, ITSN1, IWS1, KALRN, KANK1, KANSL1L, KANSL3, KAT2B, KATNBL1, KCNB2, KCND2, KCND3, KCNH7, KCNH8, KCNIP4, KCNMB3, KCNMB4, KCNT2, KCTD1, KCTD3, KCTD7, KDM4B, KDM4C, KDM5B, KDM6A, KHDRBS2, KHDRBS3, KIAA1328, KIAA1549, KIAA1614, KIAA1958, KIDINS220, KIF1A, KIF21A, KIF26B, KIF27, KIF3C, KIF5A, KIF5C, KIFAP3, KIRREL1, KLF12, KLF7, KLHDC10, KLHDC8A, KLHL1, KLHL13, KLHL18, KLHL23, KLHL24, KLHL27, KLHL29, KLHL4, KLHL7, KMT2C, KPNA1, KPNA4, KPNB1, KREMEN1, KRIT1, KYNU, L1CAM, L3MBTL3, L3MBTL4, LAMC1, LARP1B, LARS2, LBR, LCA5, LCOR, LEKR1, LHFPL4, LHX2, LIN54, LINGO2, LMBR1, LMBR1L, LMBRD1, LMNA, LOXL1, LPIN1, LPP, LRBA, LRCH1, LRCH3, LRFN2, LRFN5, LRIG1, LRP12, LRP1B, LRP2BP, LRRC40, LRRC49, LRRC58, LRRC7, LRRFIP2, LRRN1, LRRN3, LRRTM4, LSS, LTBP1, LURAP1L, LYPD6, LYRM4, LYST, LZTS3, MACO1, MACROD2, MAFF, MAGI1, MAGI2, MAGI3, MALT1, MAML3, MANBA, MAP1B, MAP2, MAP2K6, MAP3K13, MAP3K2, MAP4, MAP4K3, MAP4K4, MAP6, MAPK10, MAPK8, MARCHF1, MARF1, MAST2, MAT2A, MATCAP1, MAU2, MBD2, MBD4, MBD5, MBOAT2, MCF2L, MCF2L2, MDGA1, ME3, MECP2, MEGF9, MEIS1, MEIS2, MEIS3, METTL15, METTL5, METTL6, MEX3A, MFHAS1, MFN1, MFSD6, MGAT4C, MGRN1, MGST3, MIB1, MICAL1, MICAL3, MICU1, MICU2, MIDN, MIGA1, MIMS2, MIPOL1, MKLN1, MKRN3, MLLT11, MLLT3, MMP16, MNAT1, MOB1B, MORC3, MORF4L1, MOSMO, MPDZ, MPHOSPH8, MPLKIP, MPPED2, MRAP2, MRPS5, MRTFA, MSH2, MSI1, MSI2, MSMO1, MSRA, MTA3, MTCL1, MTERF1, MTF2, MTHFD2L, MTM1, MTMR1, MTMR3, MTMR7, MUS81, MVB12B, MXI1, MYH10, MYO16, MYO1B, MYO7A, MYO9B, MYOCD, NAA15, NAA16, NAA35, NAA38, NAA50, NAA60, NAALADL2, NABP1, NAGK, NALF1, NAP1L4, NAPEPLD, NAT16, NAV3, NBAS, NBEA, NBN, NCAM1, NCAM2, NCK2, NCKAP5, NCOA1, NDST3, NDST4, NDUFA10, NDUFAF6, NDUFS5, NDUFV3, NECTIN3, NEDD4L, NEGR1, NEK1, NEK11, NEK4, NEK7, NELL2, NEO1, NEXMIF, NFE2L2, NFIA, NFIC, NFKB1, NHLH1, NHSL1, NIN, NINL, NIPSNAP1, NKAIN1, NKAIN3, NKAIN4, NKTR, NLGN1, NLGN4X, NLGN4Y, NMD3, NME7, NMNAT2, NOL3, NOL4, NOL4L, NOVA1, NPC1, NPDC1, NPEPPS, NPLOC4, NPTN, NPTX1, NR2C2, NRDC, NRF1, NRG1, NRIP1, NRN1, NRP1, NRXN1, NRXN2, NSF, NSG2, NSMCE2, NT5C2, NT5DC1, NTN1, NTRK3, NUBPL, NUCB2, NUDCD3, NUP214, NUP54, NXN, NYAP2, OBSCN, OGA, OGG1, OGT, OLA1, OLFM3, OPA1, OPCML, OPHN1, OPRM1, ORC2, ORC3, ORC4, OSBPL1A, OSBPL8, OSBPL9, OTUD7A, OXR1, OXSR1, P4HB, PACRG, PACS2, PACSIN2, PAK1, PAK5, PALLD, PALM, PAM, PAPPA2, PAPSS1, PARP11, PARP6, PATJ, PAX6, PAXBP1, PBRM1, PBX1, PBX3, PCBP3, PCBP4, PCCA, PCDH11X, PCDH17, PCDH7, PCLO, PCMTD1, PCNT, PCNX2, PCSK2, PDCD6IP, PDE10A, PDE3A, PDE3B, PDE4DIP, PDE7A, PDE9A, PDGFC, PDLIM3, PDZRN4, PELI2, PEX1, PEX3, PEX5L, PGAP1, PGLS, PGS1, PHACTR3, PHACTR4, PHC3, PHF20, PHF20L1, PHF6, PHTF1, PHTF2, PID1, PIK3CA, PIK3R3, PIN4, PIP5K1A, PITPNC1, PKD1, PKD2, PKIA, PKN2, PKNOX1, PLA2G12A, PLCB1, PLCB4, PLCH2, PLCL1, PLCL2, PLEKHA6, PLEKHA8, PLEKHM3, PLPPR1, PLXNA3, PLXNA4, PLXNB2, PLXND1, PML, PMS1, PNKD, PNPLA8, PNRC1, PODXL2, POLDIP2, POLI, POLR2B, POU2F1, POU2F2, POU6F2, PPA1, PPA2, PPCDC, PPFIA2, PPHLN1, PPIL2, PPIL3, PPM1E, PPM1H, PPM1L, PPP1R10, PPP1R9A, PPP2R2C, PPP2R3A, PPP2R5E, PPP3CA, PPP4R2, PRDM5, PRDM8, PRICKLE1, PRICKLE2, PRIMPOL, PRKACB, PRKAR2A, PRKAR2B, PRKCI, PRKD1, PRKG1, PRKG2, PRKRA, PRKRIP1, PRLR, PRMT9, PRPF40B, PRR4, PRRT2, PRTFDC1, PRUNE2, PRXL2B, PSD2, PSD3, PSMA1, PSMD1, PSMD14, PSMG4, PTBP2, PTBP3, PTGDS, PTK7, PTPN12, PTPN13, PTPN21, PTPN4, PTPRD, PTPRG, PTPRK, PTPRM, PTPRN2, PTPRO, PURG, PUS10, PXDNL, PXYLP1, QPRT, QTMAN, R3HDM1, R3HDM2, RAB10, RAB11FIP3, RAB18, RAB22A, RAB26, RAB27A, RAB3B, RAB7A, RAD18, RAD23A, RAD54L2, RADIL, RAF1, RALGAPA2, RALGPS1, RALYL, RANBP9, RAP1GAP2, RAP1GDS1, RAPGEF2, RARB, RARS2, RASA2, RASGEF1B, RASGRP1, RB1CC1, RBBP8, RBFOX2, RBFOX3, RBM26, RBM33, RBM41, RBM45, RBM5, RBM6, RBMS1, RBMX, RBP1, RCN1, REEP1, RELN, REPS1, RERE, RESF1, RFLNA, RFTN2, RFX3, RFX7, RGL1, RGMB, RGS12, RGS17, RGS7, RHBDD1, RHEB, RIF1, RIMS1, RIMS2, RIMS3, RIN2, RIPOR2, RMND1, RND3, RNF122, RNF13, RNF130, RNF144A, RNF175, RNF217, RNF220, RNF24, RNF38, RNGTT, RNMT, RNPC3, ROBO1, ROBO2, ROCK1, ROCK2, ROR2, RPN1, RPS6KA2, RPS6KA5, RPS6KA6, RPS6KC1, RPTOR, RRAGB, RSBN1, RSBN1L, RSRC1, RSU1, RTN1, RTN3, RTN4, RUFY2, RUFY3, RUNDC3B, RUNX1T1, RYK, RYR2, RYR3, S100PBP, SACS, SAMTOR, SANBR, SARM1, SATB2, SCAF8, SCAMP5, SCAPER, SCARB2, SCFD2, SCGB2B2, SCN3A, SCN8A, SCN9A, SCRN3, SDCCAG8, SEC22A, SEC22C, SEC24B, SEC24D, SEC31A, SEMA3A, SEMA4D, SEMA5B, SEMA6D, SEMA7A, SENP5, SENP6, SENP7, SEPTIN11, SERGEF, SERINC1, SERP1, SERTAD2, SESTD1, SETBP1, SETD2, SETD5, SETD7, SEZ6L, SF3B1, SFXN5, SGCE, SGIP1, SH3BGRL, SH3BGRL2, SH3BP5, SH3GL2, SHANK2, SHF, SHPRH, SHROOM2, SIPA1L3, SKAP2, SKI, SLAIN1, SLC10A7, SLC12A9, SLC16A2, SLC16A7, SLC16A9, SLC17A6, SLC19A1, SLC22A15, SLC24A3, SLC25A13, SLC25A16, SLC25A24, SLC25A27, SLC25A36, SLC27A5, SLC2A13, SLC2A14, SLC35D4, SLC35F3, SLC35F5, SLC35G2, SLC37A1, SLC37A3, SLC38A1, SLC39A10, SLC44A3, SLC44A5, SLC49A4, SLC4A7, SLC4A8, SLC6A16, SLC6A8, SLC75A1, SLC7A6OS, SLC8A1, SLC8B1, SLC9B1, SLC9B2, SLC9D1, SLCO2B1, SLIT2, SMAD1, SMAP1, SMARCA1, SMARCA2, SMARCA5, SMARCAD1, SMARCC1, SMCHD1, SMG6, SMIM11, SMIM30, SMPD3, SMURF1, SNAP91, SNAPC3, SNCA, SNCAIP, SND1, SNTG2, SNX1, SNX4, SOD2, SORCS2, SOS1, SOS2, SOX11, SOX5, SP3, SPAST, SPATS2, SPESP1, SPIDR, SPIN1, SPIRE1, SPMIP4, SPNS2, SPOCK1, SPOCK3, SPOPL, SPPL3, SPSB4, SPTAN1, SPTBN1, SQLE, SRCIN1, SREBF2, SRGAP2, SRGAP3, SRI, SRPK1, SRRM3, SRRM4, SRSF1, SRSF12, SS18, SSBP1, SSBP3, ST13, ST18, ST6GAL1, ST6GAL2, ST6GALNAC3, ST7, ST7L, ST8SIA4, STAG1, STAG2, STARD3NL, STARD9, STAT4, STAT5B, STAU2, STK3, STK33, STK38L, STK39, STMN2, STMN3, STMN4, STOX2, STPG2, STRBP, STX12, STX1A, STXBP1, STXBP5, STXBP5L, SUCLG2, SUMF1, SUN1, SUN2, SUPT3H, SV2B, SVBP, SVEP1, SYN3, SYNE2, SYNPO2, SYT1, SYT11, TAF1B, TAFA1, TAFA5, TAMM41, TAOK1, TARDBP, TASP1, TBC1D16, TBC1D19, TBC1D32, TBC1D5, TBC1D9, TBCK, TBL1X, TBL1XR1, TCAF1, TCAIM, TCERG1L, TCF12, TCF4, TDRP, TEAD1, TEAD2, TENM1, TET1, TET3, TEX9, TFDP2, TFG, THAP6, THOC2, THRA, THRB, THSD7A, THSD7B, TIAM1, TIAM2, TIMMDC1, TLE1, TMCC1, TMED4, TMEFF2, TMEM120B, TMEM131, TMEM131L, TMEM132B, TMEM144, TMEM150C, TMEM165, TMEM178A, TMEM178B, TMEM181, TMEM184C, TMEM192, TMEM223, TMEM243, TMEM260, TMEM39A, TMEM41B, TMEM44, TMEM50B, TMEM62, TMEM69, TMEM87B, TMEM97, TMLHE, TMSB15B, TMTC2, TNKS, TNPO3, TNRC18, TNRC6C, TOP2B, TOPBP1, TOX, TOX3, TPD52, TPPP3, TPST1, TRA2A, TRA2B, TRAF5, TRAK1, TRAPPC11, TRAPPC12, TRAPPC9, TRIM2, TRIM24, TRIM33, TRIM71, TRIM73, TRIQK, TRMT11, TRMT61B, TRMT9B, TRO, TRPC1, TRPC4AP, TRPM7, TRPS1, TSHZ2, TSLIG1, TSPAN18, TSPAN31, TSPAN9, TTC14, TTC21B, TTC28, TTC39C, TTC7B, TTL, TTLL7, TUBA1A, TUBA1C, TULP3, TULP4, TUSC3, TXNIP, TYW1, U2SURP, UACA, UBA3, UBA5, UBA6, UBAP2, UBE2D3, UBE2E1, UBE2E2, UBE2E3, UBE2H, UBE2R2, UBE4B, UBN2, UBQLN1, UBR3, UBR5, UBXN2A, UBXN4, UBXN7, UCHL1, UGGT2, UGT8, UHRF2, UNC5B, UNC5C, UNC80, UPK3B, UPP2, UQCC5, USF3, USP13, USP22, USP24, USP36, USP37, USP38, USP4, USP8, USP9Y, UTY, VAV2, VEZF1, VEZT, VGLL4, VIPR2, VKORC1L1, VPS13C, VPS26A, VPS45, VPS54, VPS8, VSTM2A, VTI1A, VWA8, VWDE, WAC, WASF1, WASHC4, WASL, WDFY3, WDR17, WDR33, WDR47, WDR48, WDR6, WDR7, WDR72, WDR82, WDTC1, WIPF1, WNK2, WSB1, XKR4, XKR6, XPC, XPO7, XPR1, XRN1, XRN2, YEATS2, YES1, YIPF4, YME1L1, YPEL1, YTHDC1, ZBTB20, ZBTB46, ZC2HC1A, ZC3H14, ZC3H6, ZC3H8, ZC4H2, ZCWPW2, ZDHHC17, ZDHHC20, ZEB1, ZFP64, ZFP90, ZFPM2, ZHX2, ZIC1, ZIC4, ZKSCAN1, ZMAT1, ZMYND11, ZNF117, ZNF124, ZNF148, ZNF160, ZNF197, ZNF280C, ZNF280D, ZNF292, ZNF337, ZNF33A, ZNF33B, ZNF345, ZNF398, ZNF43, ZNF438, ZNF462, ZNF512, ZNF519, ZNF521, ZNF532, ZNF549, ZNF552, ZNF565, ZNF568, ZNF587, ZNF589, ZNF608, ZNF610, ZNF621, ZNF704, ZNF706, ZNF711, ZNF730, ZNF75D, ZNF780B, ZNF782, ZNF789, ZNF793, ZNF804B, ZNF821, ZNF827, ZNF83, ZNF862, ZNF875, ZNF91, ZNRF1, ZNRF3, ZYG11B, ZZZ3
